Paper: PMC12641470
Source: Rummagene, which extracts columns of genes from supplementary tables. Genes are given as human symbols even where the study used another organism, and not in the table's order.

Column: or-55-01-09020.nxml-Table_I-Factor
Genes (10): HDAC6, SIRT1, HDAC1, SIRT7, EP300, HDAC8, HDAC10, SIRT6, SIRT2, HDAC2

Column: or-55-01-09020.nxml-Table_I-Target
Genes (11): BMP6, BRAF, SMAD4, MITF, CD274, EP300, AKT1, CHEK2, MYC, IGFBP2, SPARC
